Paper: PMC8933327
Source: Rummagene, which extracts columns of genes from supplementary tables. Genes are given as human symbols even where the study used another organism, and not in the table's order.

Column: ECE3-12-e8738-s001.xlsx-Supplementary_data_S3-Unnamed_2
Caption: (0.6 m of depth) operated by the Australian Institute of Marine Science (http://weather.aims.gov.au/#/station/1166; Data **S1**)  Supplementary Material  Click here for additional data file
Genes (9): ACP1 CREM GOPC JPT1 HEXB LMO7 SLC35A3 APOOL MYO9B

Column: ECE3-12-e8738-s001.xlsx-Supplementary_data_S4-Unnamed_3
Caption: (0.6 m of depth) operated by the Australian Institute of Marine Science (http://weather.aims.gov.au/#/station/1166; Data **S1**)  Supplementary Material  Click here for additional data file
Genes (37): MAP7 NHERF4 UTRN CLK4 TAF15 PPP1R1B APOOL RUFY2 HNRNPL WFDC3 AKAP8L CREM SMN1 SLC35A3 STK26 ASPH HEXB AGXT ACP1 MGA NFYB RAB6A FETUB DST NEFH TNIP1 SLC31A2 JPT1 ITIH3 DAB2 MYO9B SPPL2A MARK3 LMO7 GOPC DCAF6 OLFM1

Column: ECE3-12-e8738-s001.xlsx-Supplementary_data_S7-Unnamed_1
Caption: (0.6 m of depth) operated by the Australian Institute of Marine Science (http://weather.aims.gov.au/#/station/1166; Data **S1**)  Supplementary Material  Click here for additional data file
Genes (39): UTRN ACP1 DST RRBP1 DAB2 MYO9B TAF15 COL1A2 CDC42BPB SMPD4 METTL1 MACF1 SRCIN1 TPM3 ALAS2 MGA ITIH3 ASGR2 AGXT ASPH RUFY2 EMC10 STK26 NHERF4 SCARB2 HPGD NFYB CLK4 MARK3 HYI RPS21 WFDC3 SLC35A3 NEFH PPP1R1B HEXB SMN1 SLC31A2 C3

Column: ECE3-12-e8738-s001.xlsx-Supplementary_data_S7-Unnamed_2
Caption: (0.6 m of depth) operated by the Australian Institute of Marine Science (http://weather.aims.gov.au/#/station/1166; Data **S1**)  Supplementary Material  Click here for additional data file
Genes (27): SSUH2 COL1A2 MAP7 FETUB SPPL2A SSRP1 RPL36A OLFM1 SRSF7 APOOL LMO7 TNIP1 RAB6A CREM GOPC KHSRP NUP210 SEC31A DCAF6 AKAP8L JPT1 MARK3 HPX SNRPA1 WFDC3 RRBP1 HNRNPL
